Paper: PMC8251591
Gene lists read by software from the paper's tables and supplementary files (Rummagene). Names were converted to human gene symbols, whatever the organism studied; row order is not kept.

Column: MRD-88-251.nxml--Target_gene
Caption: A total of 18 possible target genes of miR‐221‐3p were shown in Table **4**  The list of target genes predicted for miR‐221‐3pCAMK1DNAA25FOXO1BCL2L11CACNB4FRAT2NGRNSPRED2UBE2J1HIPK2DGKHRPH3ASHANK2CUX2RND2AKAP13C6orf120SESN3
Genes (18): AKAP13 BCL2L11 C6orf120 CACNB4 CAMK1D CUX2 DGKH FOXO1 FRAT2 HIPK2 NAA25 NGRN RND2 RPH3A SESN3 SHANK2 SPRED2 UBE2J1
